Paper: PMC11109331
Source: Rummagene, which extracts columns of genes from supplementary tables. Genes are given as human symbols even where the study used another organism, and not in the table's order.

Column: 41419_2024_6743_MOESM1_ESM.pdf-6-Unnamed_0
Genes (9): HNRNPK, HNRNPD, U2AF2, HNRNPM, PTBP1, RPA1, PABPC1, ENO1, HNRNPAB
